Paper: PMC6123039
Gene lists read by software from the paper's tables and supplementary files (Rummagene). Names were converted to human gene symbols, whatever the organism studied; row order is not kept.

Column: JDI-9-1067-s001.docx-0-Genes
Caption: target gene − C t of cyclophilin A. Primer information is provided in Table **S1**  Table S1 | Primers used for quantitative real‐time polymerase chain reaction. Table S2 | Baseline characteristics and serum vascular adhesion protein‐1 level by sex. Table S3 | Number of families by sibship size. Table S4 | Numbers of female–female, male–male and female–male sib pairs. Table S5 | Distribution of identity by descent at the linkage peak between phenotypically extremely discordant sibling pairs. Table S6 | Association between serum vascular adhesion protein‐1 gene expression in human adipose tissue and metabolic phenotypes  Click here for additional data file
Genes (6): CEBPA, FABP4, SREBF1, PPARG, ADIPOQ, MACROD2
